Paper: PMC10273088
Source: Rummagene, which extracts columns of genes from supplementary tables. Genes are given as human symbols even where the study used another organism, and not in the table's order.

Column: JCMM-27-1621-s001.docx-0-Gene
Caption: variants were for LDLR (328/408, 80.39%). Moreover, LDLR had an overlap with another gene, A**S1**  Tables S1–S10  Click here for additional data file
Genes (26): ABCG8 ALB APOB APOE BBS1 BBS2 BBS4 BBS5 BBS7 BBS9 EHMT1 LDLR LDLRAP1 MPO MYBPC3 NPHS2 PHKA2 PLIN1 SLC20A2 SLC25A13 SLC7A7 TTC8 WASHC5 WDPCP WDR45 WT1

Column: JCMM-27-1621-s001.docx-1-Gene
Caption: variants were for LDLR (328/408, 80.39%). Moreover, LDLR had an overlap with another gene, A**S1**  Tables S1–S10  Click here for additional data file
Genes (60): ACAD9 ACADVL ACTN2 AGK AGL AGPAT2 ALPK3 BRAF BSCL2 CACNA1C CBL CLCN1 COA8 COQ4 COQ8A COQ9 COX15 COX7B COX8A CSRP3 ETFA ETFB ETFDH FBXL4 FLNC GAA GLA HRAS IDUA KRAS LAMP2 LMNA LZTR1 MLYCD MTO1 MYBPC3 MYH7 MYH7B MYL2 NCAPH2 NDUFA2 NDUFV2 PDSS1 PKP2 PYGL SCN5A SLC25A20 SLC25A3 SLC25A4 SUCLG1 SURF1 TAFAZZIN TANGO2 TMEM70 TNNI3 TNNT2 TPM1 TSFM TTN VCL

Column: JCMM-27-1621-s001.docx-2-Gene
Caption: variants were for LDLR (328/408, 80.39%). Moreover, LDLR had an overlap with another gene, A**S1**  Tables S1–S10  Click here for additional data file
Genes (33): ACAD8 ACADVL AGK ANO5 BAG3 CCDC78 CRYAB DES DMD DNAJC19 DSC2 DSG2 DSP EMD FKTN FLNC GBE1 GLB1 ITGB4 LAMP2 LMNA MYH7 MYPN NEBL SCN5A SGCD TAFAZZIN TNNI3 TNNT2 TTN UBR1 VCL XK

Column: JCMM-27-1621-s001.docx-3-Gene
Caption: variants were for LDLR (328/408, 80.39%). Moreover, LDLR had an overlap with another gene, A**S1**  Tables S1–S10  Click here for additional data file
Genes (10): DMD DSC2 DSG2 DSP JUP PKP2 RYR2 SCN5A TGFB3 TMEM43

Column: JCMM-27-1621-s001.docx-4-Gene
Caption: variants were for LDLR (328/408, 80.39%). Moreover, LDLR had an overlap with another gene, A**S1**  Tables S1–S10  Click here for additional data file
Genes (8): ACTA1 ALMS1 JAG1 LMNA SMAD4 TNNI3 TNNT2 TTN

Column: JCMM-27-1621-s001.docx-5-Gene
Caption: variants were for LDLR (328/408, 80.39%). Moreover, LDLR had an overlap with another gene, A**S1**  Tables S1–S10  Click here for additional data file
Genes (64): ALG6 BMPR2 CACNA1C CAPN15 CBL CC2D2A CDK13 CHD7 CREBBP DARS2 EFTUD2 ELN EP300 FBXL4 FGFR2 GATA4 GFPT1 GPC3 HBB HNRNPK JAG1 KANSL1 KAT6B KDM6A KMT2A KMT2D KRAS KYNU LAMA2 LMNA LZTR1 MEGF8 MID1 MYH11 MYH6 MYH7 NKX2-5 NR2F2 ODAD1 PEX7 PIGL RBM10 RBM8A RPS26 SATB2 SEC23B SKIC2 SKIC3 SMAD3 SMAD4 STRA6 TAB2 TBX1 TBX5 TFAP2B TGFB2 TGFBR1 TGFBR2 TH TMEM67 TTN TXNL4A UBE3B ZEB2

Column: JCMM-27-1621-s001.docx-6-Gene
Caption: variants were for LDLR (328/408, 80.39%). Moreover, LDLR had an overlap with another gene, A**S1**  Tables S1–S10  Click here for additional data file
Genes (9): ABCA1 ABCG8 APOA1 APOA2 CELA2A LIPA LMNA PPARG SELP

Column: JCMM-27-1621-s001.docx-7-Gene
Caption: variants were for LDLR (328/408, 80.39%). Moreover, LDLR had an overlap with another gene, A**S1**  Tables S1–S10  Click here for additional data file
Genes (72): ABCA3 ABCC2 ABCC6 ADA2 AGK ANKS6 ASL ASTN2 BBS1 BBS2 BBS4 BBS5 BBS7 BBS9 BMPR2 CELA2A CEP164 CEP290 CFTR CUL3 CYP17A1 DARS2 DCDC2 DYNC2H1 ENG ENPP1 FAM186B FGFR2 G6PC1 G6PC3 GLIS2 HBB HMBS HSD11B2 HTRA1 IFT27 INVS KLHL3 LMNA LMX1B MEN1 MPO MTX2 MYH7B NEK8 NPHP1 NPHP3 NPHP4 PDE8B PIGM PKD1 PKD2 PKHD1 PKP2 PLIN1 POR PPARG PTGIS RMND1 SLC37A4 SMAD4 TBX4 TBX6 TMEM67 TRIP11 TTC21B TTC8 VHL WDPCP WDR19 WNK1 YY1AP1

Column: JCMM-27-1621-s001.docx-8-Gene
Caption: variants were for LDLR (328/408, 80.39%). Moreover, LDLR had an overlap with another gene, A**S1**  Tables S1–S10  Click here for additional data file
Genes (23): ABCC9 ACADVL ANO5 BRAF CACNA1C CACNA1S CASQ2 COL1A2 COX7B FBXL4 IGHMBP2 KCNH2 KCNQ1 LMNA PKP2 RNF207 SCN5A SLC25A20 TANGO2 TECRL TRDN TSC1 TSC2
